Gene lists read by software from the paper's tables and supplementary files (Rummagene). Names were converted to human gene symbols, whatever the organism studied; row order is not kept.

Genes (6): MET PIK3CB IGF1R EGFR SRC PIK3CA
Column: pharmaceuticals-18-01493.nxml-Table_3-Core_Targets

Paper: PMC12567505
